Paper: PMC9035664
Gene lists read by software from the paper's tables and supplementary files (Rummagene). Names were converted to human gene symbols, whatever the organism studied; row order is not kept.

Column: main.nxml--Coincident_targets
Caption: perform molecular docking between the compounds and targets. The docking results are shown in **Table 3**  Molecular docking results between the active ingredients of SAIN and the target of COVID-19AKR1B1GSK3BIL1BC5AR1CASP8IL6CASP3BIDJUN
Genes (10): AKR1B1 BCL2 BID BTK C5AR1 CASP3 CASP8 CYP3A4 DPEP1 DPP4

Column: main.nxml--Unnamed_1
Genes (10): ESR1 FCER2 GFAP GSK3B HTR3A IL1B IL6 INS JUN KCNMA1

Column: main.nxml--Unnamed_2
Genes (9): NOS1 NOS2 NOS3 NR1I2 PDE4A PIK3CG PON1 PPARG TGFB1

Column: main.nxml--Targets
Genes (9): AKR1B1 BID C5AR1 CASP3 CASP8 GSK3B IL1B IL6 JUN
